Paper: PMC12293902
Source: Rummagene, which extracts columns of genes from supplementary tables. Genes are given as human symbols even where the study used another organism, and not in the table's order.

Column: cells-14-01105.nxml-Table_1-Gene_Name
Genes (21): ANKRD1, ANXA1, CAB39, CAV2, CCN1, CCN2, CFAP95, CLDN1, DPPA3, ECM2, EMP1, GFPT1, HPRT1, MAP1LC3A, MAP3K7CL, MFAP5, MYH9, NNMT, NPPB, S100A3, SERPINE1

Column: cells-14-01105.nxml-Table_2-Gene_Name
Genes (21): ADGRL2, ALPK3, CNMD, COL2A1, COL3A1, COLEC12, EMILIN1, HAND1, HIPK1, LRRN4, NLRP2, NR2F2, PAX3, PCOLCE, PEDS1-UBE2V1, PMEL, PRRX1, TRIL, TWIST1, WDR6, ZNF672

Column: cells-14-01105.nxml-Table_3-Gene_Name
Genes (21): C3, CXCL1, CXCL10, CXCL8, HPRT1, IFI44, IFI44L, IFI6, IFIT1, IFIT3, IFITM1, ISG15, MX1, NNMT, OAS1, OAS2, OAS3, OLR1, SAMD9, SERPINB2, USP18

Column: cells-14-01105.nxml-Table_4-Gene_Name
Genes (20): CBLN1, CNR1, DLK1, ELAVL3, EVA1B, GATA2, GDAP1L1, GNG3, HOXB13, HOXB5, HOXB6, HOXB8, HOXB9, HSPA6, IFITM10, MGP, PRAC1, SAMD11, STMN4, TMSB15A

Column: cells-14-01105.nxml-Table_5-Unnamed_1
Genes (39): CUX2, EN1, HMX1, HOXA2, HOXA4, HOXB13, HOXB2, HOXB3, HOXB4, HOXB5, HOXB6, HOXB8, HOXB9, HOXC4, HOXD1, HOXD10, HOXD13, HOXD3, HOXD4, HOXD9, ISL1, LBX1, LMX1A, NKX1-2, NKX2-4, NKX3-1, PAX3, PAX6, POU3F1, POU5F1, PRRX1, PRRX2, SIX2, SIX5, SOX2, TSHZ1, TSHZ3, UNCX, ZHX3
